Source: Rummagene, which extracts columns of genes from supplementary tables. Genes are given as human symbols even where the study used another organism, and not in the table's order.

Genes (20): IL17REL, ALAS1, KRAS, IGFBP4, TRPV2, FAM180A, CTSK, ITGA5, CXCL8, HMGCS1, NOD1, GAPDH, RIPK2, HMGCR, BRCA1, CEBPB, JAM3, CD74, DDX3X, ITPR3
Column: viruses-16-01831.nxml-Table_1-Names

Paper: PMC11680370
